Paper: PMC7240846 (part 2 of 2)
Source: Rummagene, which extracts columns of genes from supplementary tables. Genes are given as human symbols even where the study used another organism, and not in the table's order.

Column: CTM2-10-319-s001.xlsx-LUAD_VENN-PD-L2; CTM2-10-319-s001.xlsx-LUSC_VENN-PD-L2
Caption: Supporting Information  Click here for additional data file
Genes (1907): PLA2G7 DDX60L ABLIM3 TNFSF10 TMEM150B XIRP1 SIGLEC7 CMTM6 PRXL2C TMEM109 DPH3 EMILIN2 HTRA4 CCDC71L LITAF SAMHD1 ACER3 MCUB TREML1 GAS2L3 COL8A2 CD14 PTPN6 CPZ PIK3CD SNX3 PDZRN3 CLEC2D LTA RBL1 GLA CENPP ADA TOX2 CD53 GRIP2 CASP5 IFI27L2 KCNJ5 LRRK1 PTPRO CD1D BATF2 ZNF385A SNCA TMEM52B ZBTB32 PPP2R2B SAMD8 P2RY8 DCANP1 TIFA BMAL2 TCL1A CXCL11 XAF1 NEURL3 NRIP1 ZNF438 PRR16 IL21 ANKRD13A GNG2 TPM4 ESYT1 LAP3 LY96 HLA-B LYVE1 KCTD12 CLEC4D FLT3LG GBE1 CNTLN WARS1 CD68 PTPRC CCDC88A ADORA3 UBE2D1 RASSF5 CPNE5 CRISPLD2 FMO2 SAMD4A CD83 SECTM1 OSTM1 IFI44 FLNA SLC9A7 ENPP2 UTS2B LAT DLEU7 ARHGAP9 RBP5 BTK FFAR4 NCK1 C1QC NUGGC PARP11 MLKL HAS2 SAMD3 FMO3 ERMN ARHGAP30 HLA-DPA1 NLRP6 PSMA8 ADAP2 NR5A2 ARL11 PIK3AP1 ARAP2 KCNMA1 MZB1 KLHL6 GSDME GYPC MYD88 RIPK2 EIF5A2 TAB2 XCL1 CALCRL GPATCH11 GPR171 PCDHGA12 FCRL6 LILRB5 RGS13 IL26 ENG TIGIT GIMAP7 CMPK2 ZBP1 CFP NBL1 ROBO1 ITGAL GAPT RGS4 RHOG TRAT1 CYB561A3 IKBKE SIGLEC6 PTGFR MMP12 FGFR1OP2 HS3ST3A1 LST1 ADGRL4 SLC25A53 GPR176 MS4A4A LILRA4 PDE4B ADORA2A CMKLR2 VEGFC FPR3 ACAP2 CARMIL2 FMNL1 AKAP5 ZFP36L2 RADX COL6A6 SDC3 FEZ1 WDR41 KLRC1 NAIP ALOX5 DCLRE1B MOXD1 CCL5 GSDMA SLC39A12 CASP1 ARHGEF3 TIMD4 CFH MTCL3 ACAP1 CHST11 RHBDF2 SOCS1 F2R CD48 TBC1D4 CASS4 AICDA GPR31 ARRDC5 IRF5 TMEM273 FCGR1A ANGPTL2 CCR8 ARSB CD74 RAC2 ZNF366 POFUT4 CSTA CHN1 GZMH NFATC2 APOL2 FRMD3 TMEM266 CLIC4 GJA5 MAP7D3 SRPX2 PLB1 ERAP1 GZMB SULF1 SERPINE1 TGFBI TMEM119 LIPG FABP5 SGTB CTSL ASAP1 TIPE3 GNA12 IGFLR1 SLC25A40 RAP2B HOXA1 TNFSF8 ATOX1 HAMP PSTPIP2 SLC12A3 PTPRJ PHEX EMP3 TSHZ2 ARHGAP25 ACKR4 TAP1 IRAK3 CXCR5 ALOX5AP C1QB PADI2 RCSD1 PRKD3 RAB3IL1 FAABTP IL2RB LIMS1 SEMA7A CMKLR1 COL6A5 DOCK11 STARD8 IL21R TMEM51 ATP10A TGFB3 KLF12 HECA EHD1 CXCR6 PLA2G4C RIPOR1 PCNX1 IL32 TNFAIP8 ANTXR2 MAF FYB1 TREML2 MRAS FGD5 HACD4 CD109 HSF5 VAV1 CCL3 EIF2S1 FPR2 CD3E TDRD7 KIF2A CD33 LOX DTX3L HGF SIRPG CYP2U1 GNA13 ATP2C1 PIM1 TNFSF12-TNFSF13 PALLD HIVEP3 HCST NTAN1 C1QTNF1 CCSAP ANXA8 PRDM1 PRKG1 ZNFX1 DNASE2B DUSP2 LYSMD2 CCL4 FKBP15 IFNGR1 LRRC4C MAT2B MMP14 LHFPL2 ATP1A3 TNFSF4 CSMD2 CCRL2 FAP IFIH1 STAT5A TSPAN2 CHRNA6 TPP1 SIRPA CHSY3 NEXN P2RX5 PDPN SP100 CD38 TNIP3 IFNAR2 ALDH1L2 GPR141 LCP2 GPR55 RASA3 C5AR1 ADAMTS12 CD96 SCLT1 LRRC25 TXLNB CARD8 HMOX1 CTHRC1 S100B SCML4 KLF10 DOK3 PGAM4 PNRC1 LAG3 FGD3 ALDH1A3 ZYX GNAI2 NCR1 CLIP2 GPR68 PARVB DOK2 SLAMF8 SOD2 KIR2DL3 ANO6 HSD11B1 PLSCR4 CORO1C TCAF2 ITGAM PRKCB CTLA4 RGS1 FAR2 IL6 VAMP3 CADM3 SLC71A2 MMP3 CD300A UNC5C CD300LF KBTBD8 DTHD1 KLRB1 TIPE2 STXBP5 MS4A6A SLC16A2 NEFH HLA-DRA MILR1 SNX10 LGALS9 BLK SFMBT2 DAZL AMZ1 SNX11 FSCN1 MAP3K2 POU2F2 CRYBB1 KIR3DL2 NCF1 AFAP1L2 IFI16 DPYD ALPK2 ACRBP IL15RA RRAGC SH2D2A PSMB9 SNX20 TENM3 PLA2G5 N4BP2L1 PGM2 FMNL3 ZEB2 KLRC3 CCL26 JAK2 OSBPL11 RND3 SEMA4D THEMIS LAMA4 CIP2A RTL3 FCRL2 RCBTB2 AKR1B1 BIN2 PABPC5 CD200 PDE6G CORO1A FBXO10 RASGRP3 CNEP1R1 SLC37A2 EOMES HLA-C TLR7 INHBA NIPAL4 PRF1 CYTL1 NAALADL1 DDR2 LY75 KIR2DL4 NBN TM6SF1 PTPN22 FUT7 MANEA GAS1 SYDE1 TNFRSF17 GTSF1L CD19 SYNE3 ACTN1 SLC2A3 CD69 HLA-DRB1 GPR25 ADAM8 MS4A1 HTR7 ZNF699 CD163L1 GPR132 KCNMB1 TYROBP BCL11B RB1 KCNAB2 C1R XPNPEP2 FASLG SLAMF6 EVI2A IDS CLEC7A CALHM5 CLNK FHAD1 FCRL5 MMD IL16 ACP2 FNDC9 SLC2A5 OTOA ZNF430 BFSP2 NPL RASGEF1B SERPINB8 TICAM2 ITGAE LILRA3 IGFL2 KLRK1 PIP4K2A SLC22A4 BCL2 CYP1B1 SLC9A6 SIRPB1 OLR1 PHLDB2 CRYBG1 KLF17 AOAH CHIT1 GUCA1A FFAR3 CPEB1 CD7 KAT2B IL15 DOCK4 FGF2 JAKMIP1 LAX1 B3GALNT1 PADI4 PPP1R12A TUBA1A HEPH CCR1 CDV3 IKZF3 PIK3R6 SLCO2B1 JAML KCNK13 PTGDR ERCC6L2 SNX2 SPI1 OR3A2 TUBB6 TXK NELL2 P2RY13 CAV1 CDK17 TM4SF18 SUSD6 APOBEC3D CDCP1 RELT TPK1 ACTR3 RNASE6 RASSF3 ARHGAP17 CALHM6 STAC UTS2 LACTB ENTHD1 CAVIN1 NIN FBXO39 CCL7 PATL2 CD84 ST18 ADAMDEC1 OAS2 TLR10 EGFL6 PKIA PXK VSIG4 ARHGAP15 CGAS IL18BP RTP5 ANXA5 CLEC1A EDNRA RNF13 COLEC12 FBXO5 CLEC17A RALB KYNU C3AR1 GRAP ZNF831 VNN1 CCDC141 SAA1 LRP1 ADGRE2 DDO CYP26B1 EVL ARPC2 RSPO3 TGM2 SLFN5 MTMR6 IL12RB2 NDST2 LEPROT HLA-G RAB8B PNOC ARSI TRARG1 GPR85 TNFRSF13C APOBEC3A IRAG2 IL7R ATG3 MB21D2 G0S2 NME8 SASH3 MEIS3 PSME2 AIF1 TRIM61 GBP6 TRIM14 DACT1 AGAP2 GPR155 GNAI3 RAB39A LRCH1 CD22 NLRP3 HSPA13 PPP3CC PML CSGALNACT2 FAM124A GSTO1 CLIC2 DCN ACP5 BHLHE41 IL7 DAPP1 HLA-A BNC2 LY86 ITGAD CMTM1 VASH1 DENND5A BNIP2 CYSLTR1 FGR IFNG ACSL4 SV2B TGFBR2 ABCA6 TTL SH3GLB1 SLC36A1 DAB2 GBP3 FMO1 CCDC90B PI4K2A MME PCMT1 CAPG GPBAR1 HLA-DMB PPP1R16B TLN1 GRAP2 FBLN2 PPM1M M1AP MMP9 CLEC4G EMILIN1 IFI30 ME2 FRMD6 CAMK4 CD300C SIGLEC9 TREM2 SH2B3 JAKMIP2 WNT2 CEBPE MSR1 CD8B ANXA6 TMEM106A KIAA1755 CFLAR IFI44L CD44 GPR183 PLGRKT CLEC5A PLXDC2 GATA3 ST8SIA4 MAP1LC3C CASP4 RGS19 STAT4 S100A3 PDLIM3 TMEM71 KLHL5 SLC28A3 HEMGN GLS ELK3 ST6GALNAC5 BOC BCAP29 HPS5 FCGR2A SH3KBP1 TRIM22 SIGLEC11 BICD1 MGAT1 ADPGK ADAMTSL4 DNAJC5B TBXAS1 ZC3H12D PHF24 EREG PTX3 ZNF101 CD82 EPB41L2 GBP1 IL3RA EVI2B IGSF6 BST1 UBE2L6 ANPEP CYP27A1 THBS1 ICOSLG TBC1D9 GPR18 DEF6 PDK1 CPPED1 SCIMP KCNJ10 UGCG SNX29 TLR4 GZMK PARP12 TCF7 ADAM19 SH3BGRL3 MSRB3 TNF COLGALT1 PIEZO2 AURKC COL3A1 RANBP6 SHISAL2A CD79B CCL19 LAIR1 ITPRIPL1 PARP15 GGTA1 STK38L CEACAM4 FCRLA PSTPIP1 LPAR6 ANKRD44 SIGLEC5 MBNL3 SLAMF1 MS4A7 HCFC2 ARF6 IL22RA2 SH2D1B TWIST2 MIS18BP1 WDFY4 COL6A2 CCL2 HAAO RHOH TMEM131L ARHGAP10 CCL23 POLK ADTRP CCL25 PYHIN1 FYTTD1 PEPD GPR174 GAL3ST4 NKAPL NETO1 SLC4A7 CPA3 PLEK PREX1 SP6 TNIP1 VCAM1 CYLD GBP2 ITGB7 MTM1 NEMP2 RASSF4 IL18RAP PALM2AKAP2 LRRN4CL HERC5 CXCL12 CAMK1G GMFB CD180 FBXO32 KLRG1 MMP2 ZBTB38 PIP4P2 CALHM2 NUB1 LGALS1 COTL1 EBI3 CD4 MYO1F EPS15 FAM131B PARVG HERC3 NAGA IL34 TCN2 LILRA1 P2RY14 RNGTT CALHM1 DHRS9 CD52 PPARGC1B SSPN PAK2 CCR6 GPNMB SPOCK2 PLAUR CCL3L1 PTGER4 DLG2 ARHGDIB PROX2 BACH1 KIF17 CALU WASHC4 OLFML2B PLSCR1 CD5 ENOX2 BATF3 CLEC12B LAMP2 GIMAP1 HDX ZBED2 CCDC80 GNPDA1 FAS CYSLTR2 ATP6V0D2 GLRX CCL4L1 SRGN RASSF2 NFAM1 LYPD5 HK3 NMI COL8A1 APOBEC3C FCN1 TRIM69 DPEP2 TNC S100A8 SH3BP1 ADGRE5 DNAJB14 CYRIA SGCD MT2A FCMR ITK CASP7 XRN1 PSME1 MARCKS TGM5 ITM2A MAFB CACNA2D1 ABCA9 PILRA KCNA2 JAZF1 NCKAP1L RAP2A PLAAT4 LIPA GZMA RASGRF2 CDC40 C1S PIK3R5 RAP1B MDGA1 TWF2 OSBPL8 GIMAP5 APOL3 NLRC5 FGL2 APOBEC3H IL9R KMO RIGI BBS12 EGR3 CAPZA1 IL4I1 RSAD2 YPEL4 ISLR MYBPC2 MAN2B1 RAP1GDS1 WT1 PGAM1 SAMD9L ZNF683 CLEC4A SAA2 PTAFR ARRB2 SPHK1 ZNF521 RFLNA KEL SFRP2 MOB3A CR1L MFAP3 RAB23 EXOC5 AKNA TRAF3 PLXNC1 CCR7 ARSG LSP1 PDK3 ADGRA2 AP1S2 AGTPBP1 CD300LB TFEC CYTH4 PTGS1 MSC LILRA6 SP110 ZNF804A FOXP3 PLEKHO1 STAT1 APOL6 MGAT2 EDIL3 PLCXD2 MPO ETV7 TMEM176B LGALS2 SLFN12L LSM6 PIK3CG ENPP6 HRH1 LPXN PTPN7 FCRL1 FGF7 GFRA2 MEI1 GIMAP6 MAX VGLL3 ARHGAP31 SEC23A P2RX1 TSPAN32 SPIB DCBLD2 IFFO1 MMGT1 GPR15 SKAP1 ADPRH SNAI1 FNBP1 DPPA4 CFL2 GLIPR1 BCL2A1 NCR3 NECAP2 MPP1 FCAR MRC1 TBC1D1 GPC6 EHD4 SVEP1 POU3F1 IL33R RARRES1 NOTCH2 LUM SIGLEC10 SAMD9 SH3BGRL APOBEC3F TAPBPL IL23R LDLRAD4 HCK ZAP70 SIGLEC15 PCYT1A PRDM8 INSYN2B PCOLCE BTLA GBP7 PSMB10 LILRB1 ADCY3 CDHR1 FCGR2B NLRC3 GNG10 SPATC1 HLA-DOB WDFY1 FCHSD2 GPR137B LY9 ATP11C SMAP2 SLC9A9 SH2D1A OGFRL1 RC3H2 ENTPD1 C1QA ATP1B3 ATG4C UBE2QL1 TYMP ITGAX CNN3 TMC8 FLT3 TRANK1 FOLR2 TMEM158 PLEKHO2 ICOS CYP7B1 PARP14 SLC29A3 MIER1 DNASE2 ARHGAP28 USP15 RELL1 RP2 INPP5D ITGA4 CD80 DDIAS CDH11 IQSEC3 ADGRG5 TMIGD2 HLA-F MDFIC PPT1 APOC1 CSF1R TMEM156 AP3S1 LPAR4 IL12RB1 GPR34 GIT2 FERMT2 RENBP MORC3 CDX1 SLC16A1 CTSB ATG7 CR1 SNAI2 FRRS1 STAP1 TBX21 TESPA1 SEC14L1 VRK2 GCSAML KLRC2 CXCL9 FHOD3 SLA ARHGAP18 CYTIP ABI3BP SPARC IL27 HCLS1 IL2RA TFRC MMP25 TLR1 CLEC6A BHLHE22 ITGA6 CMTM3 TTC24 ATP8B3 MAP3K3 NRROS IRF2 MEF2C CCN4 PLEKHA2 SERPINE2 TIMP2 RASAL2 CTSW EPHB2 IKZF1 SPRED1 TGFB1 PTGDS ANGPTL1 EXOC3L4 PARP9 LCK HLA-DPB1 CTSC CEP120 FERMT3 LXN LPAR5 CALD1 CXCR4 MT1H PCDHGB7 ATP10D RAB31 GAS7 HAPLN3 MAP3K7 NFKBIE BLTP3B ZEB1 SSTR2 CD163 CRTAM TMOD2 BBX APOC4 TWIST1 DRAXIN PGBD5 GMIP CLEC10A GJD3 CEP128 IQGAP2 LRRC8C CD274 APBB1IP CTSS CYB5R4 PCED1B ZDHHC14 IGSF21 SP140 TLR6 MOSPD2 TNFSF18 GPSM3 SLITRK4 CD226 CYBB TIPARP CD1B LAYN TLR8 TMEM140 NCF4 SLC2A6 UHRF2 NAV3 CD70 TSPAN33 FCRLB PEAK3 KCNA6 CTNNAL1 DYSF BMP2K MCOLN2 FCGR2C GZMM TMEM121B RELB MFNG QKI STAC3 ITGB2 MCHR1 LYN SSTR3 M6PR ABCA1 SLFN11 CD40 OSM FGD2 RECQL ROR1 XCL2 JAK3 GM2A TRAF3IP3 SHD TRPM2 CLC CHI3L1 CYRIB MGAT4A STEAP1 GBP4 ASB2 RNF213 CSF2RB RNF149 LOXL3 POGLUT2 PRAM1 GRIN3A POSTN RECK ACTB GRB2 CTSO CXCL13 PSIP1 ARL10 LRRC15 CNRIP1 CRLF3 ANKRD22 CD300E LAMA1 AIM2 MSN CPVL IKBIP TCF4 CLEC4E EMP1 CD40LG SLC6A12 IL10 SLC2A9 CEACAM21 DPT HPSE IL24 OSCAR ACTR2 ICAM3 VSTM1 SELL GPATCH2L OAF LILRB2 CD101 CBL STON1 MEOX2 PCDH7 MYO5A HEG1 B3GNT2 NUDT11 DSE CUX2 PAX5 EPSTI1 COMMD8 PLBD1 SIGLEC8 GCA KCNA3 GXYLT2 HIF1A PDE1B JCAD NTSR1 TNFRSF8 FCRL3 CCR5 TRIM59 MARCO STX11 FOXN2 ADAMTS2 COL6A3 GNGT2 CXCR3 IL2RG PPP1R18 STK4 PRNP TRPA1 GAB3 MPEG1 PLCL2 WTAP RIPOR2 SMCO2 PGK1 ATF5 CD86 CYP4F22 NID2 TNFRSF9 STAMBPL1 RGS10 FLRT2 ECM2 GINM1 THEMIS2 ADA2 SIRPB2 LIMD2 OSTF1 CTSZ GOLIM4 TSHZ3 AMPD3 SKAP2 CDK15 LMCD1 STEAP1B RASGRP1 CCR4 TNFSF13B DOCK8 TIFAB FCGR3B TRIM34 NABP1 SEMA3A IL1A IDO1 CLMP HVCN1 IRF1 APOL4 CLEC12A STX1B TNFAIP3 UBE2E2 CD72 ACVRL1 POU2AF1 RHOJ CD247 AQP9 OAS3 ZNF365 OR4C6 MYCBP2 STAG3 AKAP7 RIN3 GIMAP8 BEST1 RAB39B MYO7A LILRA5 APOE THBS2 CDKN2C FBN2 NXPE3 MAN1A1 ARID5A PTPN1 CIITA MICB CD3D CD8A RASAL3 TSC22D2 SLC1A3 PLCL1 LAT2 LAIR2 FLI1 ENOX1 PIK3CA CPED1 TESK2 PPM1N SERPINA9 CEP85L FSTL1 EEIG2 SELENOT CARD16 MITF TDO2 MOB3B NPC1 CCL8 SPATS2L CCL21 PRCP LCP1 NAGK TMX1 HFE CD37 SYT11 TAOK3 SAMSN1 APOL1 SUCNR1 DR1 MNDA SLC30A4 HRH2 LNPEP CD2 LTB HMGN4 SMURF2 CCND2 BIRC3 SLC2A14 PSAP LMO2 SERPING1 CD27 VNN2 CD28 SIGLEC14 TNFRSF4 FIBIN CACNA2D4 TRAF1 GNLY EPB41L3 ART3 STK17A OASL MOB1A VIM KLRD1 SSH1 CCL24 PVALB LIPC SERPINB9 MSL3 KCNT2 MT1M GLT8D2 SNX6 WNT10A SIGLEC1 TAGAP GPR65 SMIM3 NCEH1 MCTP1 NEDD4 PRKCQ TBC1D2B ITGAV ABCD2 SGK1 CCBE1 NFKB1 CST7 UBASH3B FBN1 TIGAR PLA2G2D CSF1 ADGRE1 CEP57L1 CAPZA2 HLA-DRB5 LRFN5 IRAK4 NCF2 HLX PPFIBP1 PLA2G15 DOK5 WIPF1 DCSTAMP SDCBP KCNN3 NLRC4 S1PR4 DCK SUSD3 CILP CAP1 DMXL2 GPR84 MATK STAB1 CD6 CCL22 GIMAP4 NRP2 TMEM200A RGL4 RAB32 CSF2RA UBE2J1 CAB39 FBLN1 RASA2 RESF1 IRF8 ST8SIA1 LILRB3 GMFG CDK14 TRPS1 IL18 CCR2 P2RY10 MAP7D1 DOCK10 LYZ NKG7 ETS1 GFPT2 BTN3A2 EPHB6 NAP1L3 SLFN14 CPXM1 ANXA1 FPR1 CXCL10 HIVEP2 TIAM2 CDK6 CCNA1 ACTBL2 TNS3 TNFRSF1B RAP2C SELPLG HLA-E PTPRCAP PRKCH PLOD2 RASGRP2 GIMAP2 FLVCR2 NAAA UNC13D APOBEC3G ADAM10 SLC7A7 ZCCHC18 ADAM12 PRR11 P2RY1 NTRK1 HAVCR2 CCDC50 GREM1 RGL1 IFIT3 TMEM169 EPYC PVRIG OPTN GHRL TM4SF19 CSK CD5L ST3GAL2 HLA-DMA SEL1L TMCC3 SLIT2 PLIN2 IGDCC4 BEND4 BTN3A1 SLA2 ELF4 SULF2 FSD1 RUBCNL MRGPRF LACC1 PLBD2 CCL1 RASGRP4 KLRC4 BICC1 SLC15A3 OLFML1 VOPP1 ZFPM2 SNAI3 HHEX WAS GNB4 TRAM2 TMEM229B CATSPER1 DNAJB4 TRAPPC3L GFI1 CNR2 CRHBP HYCC1 GPRIN3 NR1H3 CDC27 HLA-DQA1 TMEM255A MAP3K7CL PSMB8 MS4A14 TMEM38B VAV3 PECAM1 L1CAM SLC38A5 PRR5L IFIT2 UBD TNFAIP6 MEOX1 ZNF80 DDX60 BTN2A2 CCIN FCRL4 TMEM255B RGS18 SOWAHD CD3G CCDC102B IFIT5 LAMB1 HDAC9 ZNF267 FAM78A ARL6IP5 APOBR HLA-DOA PLCG2 TLR2 SPN SLC8A1 PLPP7 RASSF8 LEF1 CD209 MAP4K1 RAB33A RAB42 APCDD1L AKT3 ERAP2 DPF3 MXRA5 IL18R1 IL1RN FUOM TRIM21 IFI35 CAPZB FYN SLC31A2 CCL11 TMEM86A HLA-DQB1 DUSP3 GBP5 TMEM26 MT1G P2RX7 PLAU MEFV ATP8B4 RTP4 SEMA3D CLEC2B TRPV2 AXL KIR2DS4 LAPTM5 SLAMF7 BEND6 STK10 ASPHD2 TIAM1 DCP2 KLF6 UBA6 SIGLEC12 MYO1G NPAT MAN2A1 PTGER2 SLC24A4 COL6A1 ROR2 ZDHHC20 RAP1A PDGFRA ARHGEF6 B2M CD79A PEA15 PTGIS F13A1 TEX11 FCER1G LILRB4 TENT2 ABCB1 IL1B TAP2 APOC2 P2RY12 HS3ST3B1 PRRX1 FN1 AHNAK JAK1 PDCD1 RUNX3 PTCRA HLA-DQA2 VSIR CARD9 PTGIR BIRC2 KIRREL1 ABI3 FCGR3A MAP3K14 KLHL4 ASGR2 PICALM RIC1 TPST2 SETX KLHDC7B PHOSPHO1 GTSF1 SLC16A6 JCHAIN ATL3 RNASE2 CD244 HDGFL3 RTN1 SLC25A46 S1PR1 GPX8 DOCK2 ACSM5 EGR2 PHF19 RHEBL1 TARP KPNA4 DNAJB5 LYL1 DNAJC13 SYK CTSK IL10RA CCL18 CLEC4C UBASH3A SIRPD GPR82 NUP54 RAB30 TIMP3 ATP6V1B2 KIAA0040 STARD13 IRF4 FRMD4A GLIPR2 TNFSF14 TMEM236 CD93 CD200R1 MYO9B TNFAIP2 CCL13 RAB8A SMTNL1 CHSY1 XCR1 BTN3A3 RGS9 EFHD2 TPRG1 MFSD1 GYG1 SLFN12 HEXB RNF166 PMP22 TBC1D10C SYNDIG1 PIM2 RARRES2 SIT1 NMT2 ITGA5 ITPRIP MYLK NOD2

Column: CTM2-10-319-s001.xlsx-HK3_related_gene-LUAD
Caption: Supporting Information  Click here for additional data file
Genes (331): CTLA4 FCGR2B SERPING1 SLA2 LYN B2M THEMIS CD3D DDX60 EVL MRC1 IL1A TIPE2 GBP5 RAC2 TGFB1 SLAMF7 EPHB6 ZYX TLR4 CD40LG CCL19 CCL7 CD3G AXL HCK STK11 PVRIG UNC13D IFI44 SAMSN1 FAS CD180 IFI44L LAT P2RY14 LY96 TBX21 CMTM3 CAPG CTSC MYO1G TLR6 KLRD1 SLAMF6 KLRK1 ITGAL PRKCB MARCO TRIM14 CD4 MEF2C TNFSF4 NFAM1 SERPINB9 SLAMF1 TNFSF13 ITK DOCK11 CXCR6 IL1B LGALS1 DDX1 PLCL2 IL1RN IRF5 PRAM1 INPP5D CYBB IL2RA CFD TNFRSF14 LOXL3 SPN MFNG CD5L IL18R1 VSIG4 HMOX1 LCP1 CAMP IRF8 TNFSF8 MAP3K14 IFNG CD80 CD86 TICAM2 CCR6 IL7R SASH3 IL15 CLEC4D LRP1 RELB CLEC4E CXCR3 PML TNIP3 LCP2 SIRPA NR1H3 NCKAP1L CIITA ADAM8 IRF1 COLEC12 FFAR3 CXCL12 ADORA3 GPR183 EOMES CD84 CD7 IL10 PIK3CD PTGER4 CSK NOD2 MMP12 MEFV PIK3AP1 TYROBP OAS2 SUCNR1 TRAFD1 GBP4 DOCK2 RNASE6 FCER1G TREM2 SNCA TNFAIP3 STAT5A LAT2 CD37 TNFRSF1B KLRG1 FUT7 GRN FPR2 IFIT2 CSF1R PKN1 CLEC7A CCRL2 SLC11A1 VIM LST1 BMPR1A LGALS9 LCK C1QB C1QC CCL4 CMKLR1 APBB1IP SIT1 HCST LTA TLR1 CCR4 PLCG2 S100A8 HLX CD3E PTPRJ TNF OSM CD226 LAG3 FYN TNFSF12 IL18RAP CXCL10 CD22 PPARG BTK CCL22 FPR1 TNIP1 NFATC2 C3AR1 ZAP70 CD6 MCOLN2 IL27RA GZMM GFI1 CYSLTR1 GATA3 PARP14 ZBP1 MCOLN1 GAPT APOE DOCK10 CD44 TAP1 SOCS1 TLR7 SAMHD1 TRIM21 TAP2 FGR DBNL CCL3 TCIRG1 FES SLAMF8 MAPKAPK3 WAS MYO1F MYD88 SH2D1A PTK2B CSF1 PTPRC C5AR1 AICDA CCR8 TRAT1 CD300A NLRC5 CCL5 ARRB2 TNFSF13B ITGB2 ADCY7 P2RX7 VAV1 PYCARD FPR3 STAP1 CD8A LYST CD70 CLEC4G CAMK4 CLEC12B STAT1 CD14 CXCR5 PTAFR CYLD C1QA GZMB NLRC3 CORO1A CLEC5A STX11 CCL2 CD96 RIPK3 ARID5A HAVCR2 CD274 IFIH1 CCR5 PI4K2A SEMA7A IRF4 CD28 IL27 LY86 CD48 PMP22 CCL1 KLHL6 CCR2 CASP1 CD40 IFIT3 CD300LF CCR7 CCL17 UBASH3A CD247 TXK NLRC4 ABR GBP2 CRTAM PDCD1LG2 CCR1 CFP PRKCH PTPN6 CARD9 PRF1 CD74 CD68 IKBKE IDO1 IL12RB1 TNFSF14 PTX3 BTLA JAK2 CCL8 DYSF CLEC12A TLR8 RARRES2 ICAM1 JAK3 NFKBID IL34 NLRP3 FOXP3 SYK PIK3R6 BTN2A2 PTPN22 CXCL9 OSCAR ITGAM RSAD2 LTB AIM2 CXCR4 IL18BP LPXN GBP6 CSF2 GPX1 PUM2 CYP27B1 PSTPIP1 CLEC2D TLR2

Column: CTM2-10-319-s001.xlsx-HK3_related_gene-LUSC
Caption: Supporting Information  Click here for additional data file
Genes (407): ADORA3 IL2RA TNFAIP3 IL2 ADCY7 CCL2 CD37 C1QB CR2 PVRIG NOD2 TNIP3 PRF1 OAS3 AXL WAS CTSH ESR1 ARID5A IL7R IL18R1 BLK MCOLN1 CXCR5 NLRC5 TLR1 APOE CLEC5A CCL7 NFKBID UNC13D CRTAM TIPE2 CAMK4 CD28 FPR3 ARHGEF2 BATF XCR1 LTB COL3A1 SH2D1A CCR7 CLEC2D SP110 CAPG CCL19 FFAR3 KLRK1 CASP1 CMTM3 LAG3 C3 GPX1 IRF1 CSF2 TRAT1 CCL5 IL12RB1 CXCR6 CFD CD4 C4A TNF LAX1 CCR1 CYLD PTAFR P2RY14 SSC5D LY96 AICDA CX3CR1 SERPINB9 TNFRSF1B TYROBP RIPK2 PRDM1 CSF1R GZMB MCOLN2 ADAM8 PTPN6 DHX58 FCGRT CD300A TNFSF14 IFIT2 SMAD7 CXCL13 INPP5D SUCNR1 UBASH3A LAT CIITA IFNG FOXF1 PIK3CD VAV1 CD79B MAPKAPK3 GPR183 IL13 CD48 RAC2 FPR2 CCR6 IFIT3 PLCG2 SLAMF8 TLR2 RAP1A BST2 CCL3 IL1R1 TXK C1QA LCP1 EVL GZMM IL27 MMP7 RIPK3 DYSF PMP22 CXCR4 IFITM2 GBP3 IL10 IDO1 LGALS9 A2M GADD45G PRG2 SLAMF1 PRKCQ CD3E SPN OAS2 CD74 NLRP6 ARRB2 VNN1 IL12B RAB20 IFIH1 CD300LF CYBB MYD88 IFNAR2 CD200 CD3G AIM2 CCRL2 ENPP2 RSAD2 CD247 TNIP1 CCR4 CCL25 POU2F2 PTPRC IL18RAP HCST CD180 STAT1 TREM1 SEMA7A DDX60 IL7 FPR1 CXCR3 SMPDL3B APBB1IP IL18BP RFTN1 NFAM1 KLHL6 TAP2 NR4A3 TRIM21 CCL22 C5AR1 FES C1QC CXCL10 FCRL5 CASP4 LST1 GSDMD SLAMF7 SLC11A1 GAPT DAPK1 CFP MMP2 SUSD2 CCL1 PSTPIP1 RAB27A CD79A ITGB2 CD6 IFI44L SIT1 OSM TRIM14 VIM CD3D MRC1 CARD9 FOXP3 ITGAL PDCD1LG2 CLEC12B CD84 IRF8 BTN1A1 JAK3 PARP14 STAP1 TLR6 PADI4 CXCL12 HLX UBD CD80 RNF125 PDE4B CD96 SASH3 TFEB CD38 CCR2 TNFSF4 HAVCR2 CD160 RAPGEF1 HCK IRF7 VSIG4 TLR8 CD14 FUT7 LCP2 KCNN4 ZAP70 PTPN22 THEMIS TNFSF13B CR1L STAT2 GAB2 DPP4 PRKCB GFI1 RIGI LCK SLAMF6 SIRPA MEFV DOCK11 CYP27B1 MS4A2 CD70 NCKAP1L STING1 NLRP3 CD19 CLEC12A LGALS1 CCL8 MS4A1 NR1H3 ITK CCL4 TNFSF13 LY86 BTN2A2 CXCL16 IL5RA FAS SERPING1 CSF1 SYK LIME1 TLR9 KLRD1 NLRC4 CD22 STX11 PIK3AP1 TICAM2 TLR3 ISG20 MYO1G FCER1G CD226 OSCAR MYO1F BTLA CD81 CRKL JAK2 CXCL2 CCL24 PRKCD CMKLR1 TNFSF8 TCIRG1 FGR CCR5 CD86 TBX21 LOXL3 PTGER4 LY9 C3AR1 TLR7 STAT5A ABR CLEC4E TNFSF12 FCGR2B MAP3K14 SKAP1 LPXN CORO1A LAT2 TLR4 HMOX1 DOCK2 P2RX7 CCL17 RNASE6 CCR8 IRAK3 CTLA4 ICAM1 CD7 LTA IRF4 COLEC12 IL21 ITGAM MARCO RARRES2 UNC93B1 TNFRSF17 SAMSN1 ERAP1 TEK SLA2 PRG4 CLEC4D CXCL9 CD40LG RASGRP1 MEF2C TAP1 CFB CD5L ZYX TGFB3 C2 NFATC2 SAMHD1 PTPRJ GBP4 CYBA GBP2 CXCL5 CLEC7A CD8A CLEC4G ELANE CAMP CYSLTR1 CD274 KLRG1 NOD1 FYN BTK ZBP1 PRAM1 TNFRSF13B NLRC3 DOCK10 MMP12 CD40 IL15 IL27RA GBP5 PAG1 VTN PLCL2 B2M CD68 THY1 EOMES PML PIK3R6 NFKB2 MFNG TREM2 TNFRSF14 ITM2A
